Paper: PMC10921694
Source: Rummagene, which extracts columns of genes from supplementary tables. Genes are given as human symbols even where the study used another organism, and not in the table's order.

Column: 13395_2024_Article_336.nxml-Table_2-Group
Genes (14): TTN, MYH7, MYH8, LRP4, SLC2A4, DMD, MYOG, MYOD1, RAPSN, MYH2, DOK7, MYH6, MYH3, MYH4
